Paper: PMC9283513
Gene lists read by software from the paper's tables and supplementary files (Rummagene). Names were converted to human gene symbols, whatever the organism studied; row order is not kept.

Column: mmc6.docx-0-Antigen
Genes (5): CCR4, CCR6, CCR7, CD4, CXCR3
